Paper: PMC2947583
Gene lists read by software from the paper's tables and supplementary files (Rummagene). Names were converted to human gene symbols, whatever the organism studied; row order is not kept.

Column: v1.xml-Table_1-gene
Genes (13): KCNJ1, CLCNKB, WNK4, BSND, HSD3B2, CASR, SLC12A1, CYP21A2, CYP17A1, SLC12A3, HSD11B2, WNK1, CYP11B1

Column: v1.xml-Table_2-Nearby_genes
Genes (9): SH2B3, ZNF652, PLEKHA7, ATP2B1, CACNB2, CYP17A1, PLCD3, ULK4, FGF5
